Paper: PMC11795539
Gene lists read by software from the paper's tables and supplementary files (Rummagene). Names were converted to human gene symbols, whatever the organism studied; row order is not kept.

Column: main.nxml-Table_1-Gene
Genes (12): MMP12, MMP13, MMP10, MMP2, MMP16, MMP14, MMP3, MMP8, MMP7, MMP17, MMP9, MMP15
